Paper: PMC12504520
Source: Rummagene, which extracts columns of genes from supplementary tables. Genes are given as human symbols even where the study used another organism, and not in the table's order.

Column: 41419_2025_8008_MOESM8_ESM.docx-1-Gene_names
Genes (10): IL6, IGF2BP2, METTL3, SPRY1, IGF2BP3, POU3F1, GAPDH, CISH, IGF2BP1, CD300LB
